Gene lists read by software from the paper's tables and supplementary files (Rummagene). Names were converted to human gene symbols, whatever the organism studied; row order is not kept.

Genes (1440): ABCB6 ABCE1 ABHD5 ABL1 ABL2 ABR ACAP2 ACAP3 ACBD5 ACE2 ACER2 ACKR5 ACTA1 ACTA2 ACTB ACTC1 ACTG1 ACTG2 ACTR2 ACTR3 ACTR3B ADRA1A ADRB2 AFG2A AFG2B AFG3L2 AGER AGFG1 AIFM1 AKT1 AKT1S1 AKT2 AKT3 ALK ALPG ALPI ALPL ALPP AMBRA1 AMFR ANG ANK1 ANK2 ANK3 ANKK1 ANKRD28 ANKRD44 ANXA11 ANXA5 ANXA7 AP1AR AP1B1 AP1G1 AP1G2 AP1M1 AP1M2 AP1S1 AP1S2 AP1S3 AP2A1 AP2A2 AP2B1 AP2M1 AP2S1 AP3D1 AP3M1 AP3M2 AP4B1 AP4E1 AP4M1 APAF1 APOE APOL1 APOL6 APP AR ARAF ARF6 ARFGEF1 ARFGEF2 ARG2 ARHGAP10 ARHGAP26 ARHGAP42 ARHGEF17 ARHGEF4 ARHGEF9 ARL13B ARL2 ARNT ARNT2 ARSA ARSB ATF4 ATF6 ATG10 ATG101 ATG12 ATG13 ATG14 ATG16L1 ATG16L2 ATG2A ATG2B ATG3 ATG4A ATG4B ATG4C ATG4D ATG5 ATG7 ATG9A ATG9B ATIC ATM ATP12A ATP13A2 ATP2A2 ATP4A ATP5IF1 ATP6V0A1 ATP6V0A2 ATP6V0B ATP6V0C ATP6V0D1 ATP6V0D2 ATP6V0E1 ATP6V0E2 ATP6V1A ATP6V1B1 ATP6V1B2 ATP6V1C1 ATP6V1C2 ATP6V1D ATP6V1E1 ATP6V1E2 ATP6V1G1 ATP6V1G2 ATP6V1H ATR ATXN2 ATXN3 AUP1 AURKA AXL BAD BAG1 BAG3 BAIAP2 BAK1 BAX BBC3 BCAP31 BCAS3 BCL2 BCL2L1 BCL2L11 BCR BDNF BECN1 BECN2 BID BIK BIRC2 BIRC5 BIRC6 BLK BMAL1 BMAL2 BMF BNIP1 BNIP3 BNIP3L BOK BRAF BRSK1 BRSK2 BSN BST2 C19orf12 C9orf72 CALCOCO2 CAMK1 CAMK1D CAMK1G CAMK2B CAMK2D CAMK2G CAMKK1 CAMKK2 CAMP CANX CAPN1 CAPN10 CAPN11 CAPN12 CAPN13 CAPN14 CAPN2 CAPN3 CAPN5 CAPN6 CAPN7 CAPN8 CAPN9 CAPNS1 CAPNS2 CASP1 CASP3 CASP4 CASP7 CASP8 CASP9 CAT CATSPER4 CAV1 CCL2 CCND1 CCNF CCR2 CD40LG CD44 CD46 CD5L CDC37 CDK1 CDK11A CDK13 CDK16 CDK17 CDK18 CDK2 CDK5 CDK5R1 CDKL1 CDKL4 CDKL5 CDKN1A CDKN1B CDKN2A CDKN2D CEBPB CELF1 CELF3 CELF5 CETN1 CFAP410 CFLAR CFTR CHCHD10 CHEK1 CHMP2A CHMP2B CHMP3 CHMP4A CHMP4B CHMP4C CHMP6 CHMP7 CHRND CHUK CIP2A CISD1 CISD2 CLEC16A CLN3 CLOCK CLTA CLTB CLTC CLU COL10A1 COL1A1 COL3A1 COPB1 COPZ1 COX5A CPTP CREG1 CRY1 CSNK1A1L CSNK1D CSNK1G2 CSNK2A1 CSNK2A2 CSNK2B CTNNB1 CTSA CTSB CTSD CTSE CTSL CTSV CTTN CX3CL1 CXCL1 CXCL12 CXCL14 CXCL8 CXCR3 CXCR4 CYB5A CYCS DAO DAP DAP3 DAPK1 DAPK2 DAPK3 DAPL1 DAW1 DAXX DCN DCP2 DCTN1 DDIT3 DDIT4 DDRGK1 DENND3 DEPDC5 DEPP1 DEPTOR DES DHRSX DICER1 DIRAS3 DLC1 DNAJA3 DNAJB1 DNAJB9 DNM1 DNM1L DNM2 DNM3 DNPEP DRAM1 DRAM2 DYNC1H1 DYNC1I1 DYNC1I2 DYNC1LI1 DYNC1LI2 DYNLL1 DYNLL2 E2F1 E2F2 EDEM1 EEF1A1 EEF1A2 EEF2 EEF2K EGFR EI24 EIF2AK1 EIF2AK2 EIF2AK3 EIF2AK4 EIF2S1 EIF4E EIF4E1B EIF4EBP1 EIF4EBP2 EIF4EBP3 EIF4G1 EIF4G2 ELAPOR1 ELAPOR2 ENG EP300 EPAS1 EPG5 EPHA2 EPHA3 EPHA4 EPHA5 EPHB1 EPHB2 EPHB3 EPM2A EPN1 EPN2 EPN3 ERBB2 ERBB3 ERBB4 ERCC4 ERN1 ERN2 ERO1A EVA1A EXOC1 EXOC2 EXOC3 EXOC3L1 EXOC3L4 EXOC4 EXOC5 EXOC6 EXOC6B EXOC7 EXOC8 FADD FAS FBXL2 FBXL20 FBXO7 FBXW7 FEZ1 FEZ2 FGFR1 FGFR2 FGFR3 FGR FIG4 FIS1 FKBP1A FKBP1B FKBP8 FLCN FLNC FLVCR2 FN1 FNBP1L FNIP1 FNIP2 FOS FOXK1 FOXK2 FOXO1 FOXO3 FTH1 FTL FUNDC1 FUS FYCO1 FZD5 GAA GAB1 GABARAP GABARAPL1 GABARAPL2 GABBR2 GAPDH GAPDHS GATA4 GBA1 GBF1 GFAP GHRL GJA4 GLE1 GLIPR2 GLT8D1 GNAI3 GNRH2 GOLGA2 GOPC GPR137 GPR137B GPR18 GPR37 GPSM1 GRAMD1A GRAMD1B GRB2 GRID1 GRID2 GSK3A GSK3B GSN GTF2IRD2 GTF2IRD2B HARBI1 HAX1 HBB HCK HDAC1 HDAC10 HDAC4 HDAC5 HDAC6 HDAC7 HERC1 HGF HGS HIF1A HIF3A HIVEP2 HK2 HMGA1 HMGB1 HMOX1 HNRNPA1 HRAS HSF1 HSP90AA1 HSP90AB1 HSP90B1 HSPA1A HSPA1B HSPA1L HSPA2 HSPA4 HSPA5 HSPA6 HSPA8 HSPB1 HSPB8 HSPG2 HTR2B HTRA2 HTT HUNK HUWE1 IARS1 ICMT IFI16 IFNA1 IFNA10 IFNA13 IFNA14 IFNA16 IFNA17 IFNA2 IFNA21 IFNA4 IFNA5 IFNA6 IFNA7 IFNA8 IFNB1 IFNG IFT88 IGF1 IGF1R IGFBP3 IGFBP5 IGFBP7 IKBKB IKBKE IKBKG IL10 IL10RA IL17A IL1A IL1B IL23R IL24 IL3 IL4 IL6 IL6R IL6ST ILRUN ING1 ING2 INHBA INS INSR INSRR IRF1 IRF3 IRF5 IRF7 IRGM IRS1 IRS2 IRS4 ISG15 ITGA3 ITGA6 ITGB1 ITGB3 ITGB4 ITPR1 ITPR2 ITPR3 JUN KAT5 KAT6A KAT6B KAT7 KAT8 KDM4A KDR KEAP1 KIF25 KIF5B KIF5C KLHL1 KLHL12 KLHL13 KLHL17 KLHL18 KLHL2 KLHL20 KLHL22 KLHL24 KLHL28 KLHL3 KLHL4 KLHL5 KLHL8 KMT2A KPNA6 KRAS KRT18 KRT5 KRT6A KRT6B KRT6C KRT71 KRT72 KRT73 KRT74 KRT75 KRT76 KRT79 KRT8 KRT81 KRT82 KRT83 KRT84 KRT85 KSR1 LACRT LAMP1 LAMP2 LAMP3 LAMTOR1 LAMTOR2 LAMTOR3 LAMTOR4 LAMTOR5 LAPTM4B LARP1 LATS2 LCK LEP LEPR LETM1 LGALS3 LGALS8 LMNA LMNB1 LPIN1 LPIN2 LRBA LRRC25 LRRK2 LRSAM1 LYST LZTS1 MAN2A2 MAN2B1 MAN2C1 MAP1LC3A MAP1LC3B MAP1LC3B2 MAP1LC3C MAP1S MAP2K1 MAP2K2 MAP2K3 MAP2K4 MAP2K5 MAP2K7 MAP3K14 MAP3K6 MAP3K7 MAP4K1 MAP4K2 MAP4K3 MAP4K5 MAPK1 MAPK10 MAPK14 MAPK15 MAPK3 MAPK7 MAPK8 MAPK8IP1 MAPK9 MAPKAP1 MAPT MARK1 MARK2 MARK3 MARK4 MATR3 MBTPS2 MCL1 MCOLN1 MCOLN3 MDM2 MEFV MEGF10 MELK MERTK MET MFN1 MFN2 MFSD8 MID2 MINK1 MITF MLST8 MMP10 MMP14 MT3 MTCL1 MTCL2 MTCL3 MTDH MTERF3 MTM1 MTMR1 MTMR14 MTMR2 MTMR3 MTMR4 MTMR6 MTMR7 MTMR8 MTMR9 MTOR MTRF1L MUL1 MVB12A MVB12B MX1 MX2 MYC MYCBP2 MYD88 MYL3 MYLK MYLK3 MYO3A NACC1 NAF1 NAMPT NAPSA NBEA NBR1 NCKAP1 NCOA4 NCR3 NDRG1 NEDD4 NEFH NEK1 NEU3 NFE2L1 NFE2L2 NFE2L3 NFKB1 NFKB2 NFKBIA NFKBIB NFKBID NFKBIE NFKBIZ NKX2-3 NLRC3 NLRC4 NLRC5 NLRP1 NLRP12 NLRP13 NLRP14 NLRP3 NLRP4 NLRP5 NLRP6 NLRP7 NLRP8 NLRP9 NLRX1 NOD1 NOD2 NOS1 NOS2 NOS3 NPAS2 NPAS3 NPC1 NPRL2 NR4A1 NRAS NRBF2 NRBP2 NRG1 NRG2 NRG3 NTRK2 NUAK1 NUAK2 NUPR1 NVL OCRL OFD1 OLR1 OPA1 OPHN1 OPTN ORMDL3 OSBPL7 P4HB PA2G4 PAFAH1B2 PAK1 PAK2 PAK3 PAK4 PAK5 PAK6 PARK7 PARP1 PAWR PCGF1 PCNA PCNT PDCD4 PDCD6IP PDK1 PDK2 PDK4 PDPK1 PEA15 PELP1 PEX1 PEX14 PEX3 PEX5 PEX5L PFN1 PGA3 PGA4 PGA5 PGAM5 PHB2 PHF23 PI4KB PICALM PIK3C2A PIK3C2B PIK3C3 PIK3CA PIK3CB PIK3CD PIK3CG PIK3R1 PIK3R2 PIK3R4 PIM2 PINK1 PIP4K2A PIP4K2B PIP4K2C PIP5K1A PIP5K1B PIP5K1C PJVK PKM PKN1 PKN2 PKN3 PLAT PLAU PLCB4 PLCD1 PLCG1 PLCH1 PLCH2 PLD1 PLD2 PLEKHF1 PLEKHM2 PLG PLIN2 PLIN3 PLK2 PLK3 PMAIP1 PNCK POC1A POC1B POLDIP2 PON1 PON2 PON3 PPARGC1A PPFIA4 PPP1CA PPP1CC PPP1R15A PPP2CA PPP2CB PPP2R1A PPP2R1B PPP2R2A PPP2R2B PPP2R2C PPP2R2D PPP2R3A PPP2R3B PPP2R3C PPP2R5A PPP2R5B PPP2R5C PPP2R5D PPP2R5E PPP4C PPP6C PREX1 PREX2 PRKAA1 PRKAA2 PRKAB1 PRKAB2 PRKACA PRKACB PRKAG1 PRKAG2 PRKAG3 PRKAR1A PRKCA PRKCB PRKCD PRKCE PRKCG PRKCH PRKCI PRKCQ PRKCZ PRKD1 PRKDC PRKN PRMT1 PRMT3 PRMT8 PRODH PRPH PRR5 PRR5L PSAP PSEN1 PTEN PTGER2 PTK6 PTPA PTPN22 PYCARD QSOX1 RAB10 RAB11A RAB12 RAB18 RAB1A RAB1B RAB21 RAB23 RAB24 RAB26 RAB33A RAB33B RAB35 RAB39A RAB39B RAB3GAP1 RAB3GAP2 RAB5A RAB5B RAB5C RAB7A RAB8A RAB8B RAB9A RABGEF1 RAC1 RAC3 RACK1 RAF1 RALA RALB RALGAPA1 RALGAPA2 RASIP1 RB1 RB1CC1 RCAN1 REL RELA RELB RET RETREG1 RETREG3 RGL1 RGS19 RHEB RICTOR RIPK1 RIPK2 RIPK3 RIPK4 RMC1 RNASE1 RNASE4 RNASEL RNF152 RNF166 RNF185 RNF41 RNF5 ROCK1 RPS27A RPS6KA1 RPS6KA3 RPS6KA4 RPS6KA6 RPS6KB1 RPS6KB2 RPTOR RRAGA RRAGB RRAGC RRAGD RSL1D1 RUBCN RUBCNL RUFY4 RUNX1 RUNX3 RYR1 RYR2 S100A4 S100A8 S100A9 S1PR3 SAR1A SAR1B SBF2 SCFD1 SCOC SDHB SEC16A SEC16B SEC22B SEC23A SEC23B SEC24B SEC24C SEC24D SERPINA1 SERPINB2 SERPINE1 SESN1 SESN2 SESN3 SGK2 SGPP1 SGSM2 SH3BP4 SH3GL1 SH3GL2 SH3GL3 SH3GLB1 SH3GLB2 SHC1 SHC2 SHC3 SHC4 SIDT1 SIDT2 SIGMAR1 SIK1 SIK2 SIK3 SIM2 SIN3A SIN3B SIPA1L3 SIRT1 SIRT2 SIRT6 SLC1A1 SLC1A2 SLC1A4 SLC1A5 SLC1A6 SLC1A7 SLC36A1 SLC36A4 SLC38A9 SLC39A1 SLC39A2 SLC39A3 SLC39A4 SLC3A1 SLC3A2 SLC7A10 SLC7A11 SLC7A5 SLC7A6 SLC7A7 SLC7A8 SLC7A9 SMAD2 SMAD3 SMAD4 SMCR8 SMG1 SMPD1 SMPDL3B SMYD3 SNAI1 SNAP29 SNCA SNF8 SNRK SNRNP40 SNRNP70 SNRPE SNX1 SNX30 SNX32 SNX4 SNX5 SNX6 SOD1 SOD2 SORCS2 SOS1 SOS2 SPARC SPATA13 SPG7 SPHK1 SPNS1 SPTAN1 SPTLC1 SPTLC2 SQSTM1 SRC SREBF1 SREBF2 SRPK3 ST13 STAM STAM2 STAT3 STBD1 STIM1 STING1 STK11 STK24 STK25 STK26 STK3 STK36 STK38 STK38L STK4 STUB1 STX12 STX17 STX5 STX7 STX8 STXBP1 STXBP2 STXBP3 SUPT20H SUPT5H SVIP SYNPO2 SYT11 TAB2 TAB3 TACR2 TAF15 TANK TARDBP TAX1BP1 TBC1D10A TBC1D10B TBC1D10C TBC1D12 TBC1D14 TBC1D16 TBC1D17 TBC1D25 TBC1D4 TBC1D5 TBC1D7 TBC1D9 TBC1D9B TBK1 TCHP TECPR1 TECPR2 TELO2 TEP1 TEX264 TFE3 TFEB TFRC TGFB1 TGFBRAP1 TGM2 THBS1 THBS2 TIA1 TICAM1 TIGAR TLE5 TLK2 TLR2 TLR4 TM9SF1 TM9SF2 TM9SF3 TM9SF4 TMBIM6 TMEM150A TMEM150B TMEM150C TMEM208 TMEM39A TMEM39B TMEM41B TMEM59 TMEM74 TNF TNFAIP2 TNFAIP3 TNFRSF10B TNFRSF1A TNFSF10 TNFSF15 TNIK TNS1 TNS2 TNS3 TOLLIP TOMM20 TOMM22 TOMM40 TOMM5 TOMM6 TOMM7 TOMM70 TOR1B TP53 TP53INP1 TP53INP2 TP63 TP73 TPCN1 TPCN2 TPR TPTE2 TRADD TRAF1 TRAF2 TRAF3 TRAF4 TRAF5 TRAF6 TRAPPC1 TRAPPC10 TRAPPC2 TRAPPC3 TRAPPC4 TRAPPC5 TRAPPC6A TRAPPC6B TRAPPC8 TRAPPC9 TREM2 TRIB3 TRIM13 TRIM14 TRIM16 TRIM17 TRIM21 TRIM22 TRIM23 TRIM27 TRIM34 TRIM38 TRIM5 TRIM50 TRIM6 TRIM65 TRIM68 TRIM8 TRIML1 TRIML2 TRRAP TSC1 TSC2 TSG101 TSPO TUBA1A TUBA1B TUBA1C TUBA3C TUBA3D TUBA3E TUBA4A TUBA4B TUBA8 TUBAL3 TUBB1 TUBB2A TUBB2B TUBB3 TUBB4A TUBB4B TUBB6 TUBB8 TUBB8B TUFM TUSC1 UBA5 UBA52 UBAP1 UBASH3B UBB UBC UBE2A UBE2D2 UBE2D3 UBE2H UBE2J2 UBE2L3 UBE2N UBE2V1 UBQLN1 UBQLN2 UBQLN4 UCHL1 UFC1 UFL1 UFM1 UGT1A1 UGT1A10 UGT1A6 UGT1A9 UGT2A1 UGT2A3 UGT2B10 UGT2B15 UGT2B17 UGT2B28 UGT2B4 UGT2B7 ULK1 ULK2 ULK3 UNC13A UNC45B USP10 USP13 USP14 USP19 USP30 USP33 USP36 UVRAG VAMP3 VAMP7 VAMP8 VAPB VCP VDAC1 VDAC2 VDAC3 VEGFA VIM VMA12 VMA21 VMA22 VMP1 VPS13A VPS13C VPS13D VPS16 VPS18 VPS25 VPS26A VPS26B VPS28 VPS33A VPS33B VPS35 VPS36 VPS37A VPS37B VPS37C VPS37D VPS39 VPS41 VPS45 VPS51 VTI1A VTI1B VTN WAC WASHC1 WDFY3 WDFY4 WDR24 WDR3 WDR41 WDR45 WDR45B WDR5 WDR5B WDR6 WDR81 WIPI1 WIPI2 XBP1 XIAP XPO1 YAP1 YES1 YME1L1 YWHAB YWHAE YWHAQ YWHAZ YY1 ZC3H12A ZFYVE1 ZKSCAN3 ZMPSTE24
Column: peerj-13-20143-s003.xlsx-sum-id

Genes (221): AMBRA1 APOL1 ARNT ARSA ARSB ATF4 ATF6 ATG10 ATG101 ATG12 ATG13 ATG14 ATG16L1 ATG16L2 ATG2A ATG2B ATG3 ATG4A ATG4B ATG4C ATG4D ATG5 ATG7 ATG9A ATG9B ATIC BAG1 BAG3 BAK1 BAX BCL2 BCL2L1 BECN1 BID BIRC5 BIRC6 BNIP1 BNIP3 BNIP3L CALCOCO2 CAMKK2 CANX CAPN1 CAPN10 CAPN2 CAPNS1 CASP1 CASP3 CASP4 CASP8 CCL2 CCR2 CD46 CDKN1A CDKN1B CDKN2A CFLAR CHMP2B CHMP4B CLN3 CTSB CTSD CTSL CX3CL1 CXCR4 DAPK1 DAPK2 DDIT3 DIRAS3 DLC1 DNAJB1 DNAJB9 DRAM1 EDEM1 EEF2 EEF2K EGFR EIF2AK2 EIF2AK3 EIF2S1 EIF4EBP1 EIF4G1 ERBB2 ERN1 ERO1A FADD FAS FKBP1A FKBP1B FOS FOXO1 FOXO3 GAA GABARAP GABARAPL1 GABARAPL2 GAPDH GNAI3 GOPC GRID1 GRID2 HDAC1 HDAC6 HGS HIF1A HSP90AB1 HSPA5 HSPA8 HSPB8 IFNG IKBKB IKBKE IL24 IRGM ITGA3 ITGA6 ITGB1 ITGB4 ITPR1 KIF5B KLHL24 LAMP1 LAMP2 MAP1LC3A MAP1LC3B MAP1LC3C MAP2K7 MAPK1 MAPK3 MAPK8 MAPK8IP1 MAPK9 MBTPS2 MLST8 MTMR14 MTOR MYC NAF1 NAMPT NBR1 NCKAP1 NFE2L2 NFKB1 NKX2-3 NLRC4 NPC1 NRG1 NRG2 NRG3 P4HB PARP1 PEA15 PELP1 PEX14 PEX3 PIK3C3 PIK3R4 PINK1 PPP1R15A PRKAB1 PRKAR1A PRKCD PRKCQ PRKN PTEN PTK6 RAB11A RAB1A RAB24 RAB33B RAB5A RAB7A RAC1 RACK1 RAF1 RB1 RB1CC1 RELA RGS19 RHEB RPS6KB1 RPTOR RUBCN SAR1A SERPINA1 SESN2 SH3GLB1 SIRT1 SIRT2 SPHK1 SPNS1 SQSTM1 ST13 STK11 SUPT20H TBK1 TM9SF1 TMEM74 TNFSF10 TP53 TP53INP2 TP63 TP73 TSC1 TSC2 TUSC1 ULK1 ULK2 ULK3 USP10 UVRAG VAMP3 VAMP7 VEGFA VMP1 WDFY3 WDR45 WDR45B WIPI1 WIPI2 ZFYVE1
Column: peerj-13-20143-s003.xlsx-HADb_database-id

Genes (741): ABCB6 ABL1 ABL2 ABR ACAP2 ACAP3 ACBD5 ACTA1 ACTA2 ACTB ACTC1 ACTG1 ACTG2 ACTR2 ACTR3 ACTR3B AFG2A AFG2B AFG3L2 AGFG1 AKT1 AKT1S1 AKT2 AKT3 ALK ALPG ALPI ALPL ALPP AMBRA1 ANK1 ANK2 ANK3 ANKK1 ANKRD28 ANKRD44 AP1AR AP1B1 AP1G1 AP1G2 AP1M1 AP1M2 AP1S1 AP1S2 AP1S3 AP2A1 AP2A2 AP2B1 AP2M1 AP2S1 AP3D1 AP3M1 AP3M2 AP4B1 AP4E1 AP4M1 APAF1 ARAF ARF6 ARFGEF1 ARFGEF2 ARHGAP10 ARHGAP26 ARHGAP42 ARHGEF17 ARHGEF4 ARHGEF9 ARL2 ARNT ARNT2 ATF4 ATG10 ATG101 ATG12 ATG13 ATG14 ATG16L1 ATG16L2 ATG2A ATG2B ATG3 ATG4A ATG4B ATG4C ATG4D ATG5 ATG7 ATG9A ATG9B ATM ATR AURKA AXL BAG3 BCL2 BCL2L1 BCR BDNF BECN1 BECN2 BLK BMAL1 BMAL2 BNIP3 BRAF BRSK1 BRSK2 CALCOCO2 CAMK1 CAMK1D CAMK1G CAMK2B CAMK2D CAMK2G CAMKK1 CAMKK2 CAPN1 CAPN10 CAPN11 CAPN12 CAPN13 CAPN14 CAPN2 CAPN3 CAPN5 CAPN6 CAPN7 CAPN8 CAPN9 CAPNS1 CAPNS2 CASP3 CDK1 CDK11A CDK13 CDK16 CDK17 CDK18 CDK2 CDK5 CDKL1 CDKL4 CDKL5 CDKN1B CDKN2A CELF1 CELF3 CELF5 CHUK CLEC16A CLOCK CLTA CLTB CLTC CSNK1A1L CSNK1D CSNK1G2 CSNK2A1 CSNK2A2 CSNK2B CTSB CTSD CTSE CTSL CTSV DAPK1 DAPK3 DAW1 DDIT4 DEPTOR DES DIRAS3 DNM1 DNM1L DNM2 DNM3 DNPEP DRAM2 E2F1 E2F2 EEF1A1 EEF1A2 EGFR EI24 EIF2AK1 EIF2AK2 EIF2AK3 EIF2AK4 EIF2S1 EIF4E EIF4E1B EIF4EBP1 EIF4EBP2 EIF4EBP3 EPAS1 EPG5 EPHA2 EPHA3 EPHA4 EPHA5 EPHB1 EPHB2 EPHB3 EPN1 EPN2 EPN3 ERBB2 ERBB3 ERBB4 ERN1 ERN2 EVA1A EXOC1 EXOC2 EXOC3 EXOC3L1 EXOC3L4 EXOC4 EXOC5 EXOC6 EXOC6B EXOC7 EXOC8 FBXW7 FGFR1 FGFR2 FGFR3 FGR FIS1 FKBP1A FKBP8 FOS FOXO1 FOXO3 FUNDC1 GABARAP GABARAPL1 GABARAPL2 GAPDH GAPDHS GBF1 GFAP GLIPR2 GOPC GRAMD1B GRB2 HARBI1 HCK HDAC1 HDAC4 HDAC5 HDAC6 HDAC7 HIF1A HIF3A HRAS HSPA1A HSPA1B HSPA1L HSPA2 HSPA5 HSPA6 HSPA8 HUNK IARS1 IGF1R INS INSR INSRR IRGM IRS1 IRS2 IRS4 ITPR1 ITPR2 ITPR3 JUN KAT5 KAT6A KAT6B KAT7 KAT8 KEAP1 KLHL1 KLHL12 KLHL13 KLHL17 KLHL18 KLHL2 KLHL20 KLHL24 KLHL28 KLHL4 KLHL5 KLHL8 KPNA6 KRAS KRT5 KRT6A KRT6B KRT6C KRT71 KRT72 KRT73 KRT74 KRT75 KRT76 KRT79 KRT8 KRT81 KRT82 KRT83 KRT84 KRT85 KSR1 LAMP1 LAMP2 LATS2 LCK LPIN1 LPIN2 LRBA LRSAM1 LYST MAN2A2 MAN2B1 MAN2C1 MAP1LC3A MAP1LC3B MAP1LC3C MAP2K1 MAP2K2 MAP2K3 MAP2K4 MAP2K5 MAP2K7 MAP3K14 MAP3K6 MAP4K1 MAP4K2 MAP4K3 MAP4K5 MAPK1 MAPK10 MAPK14 MAPK15 MAPK3 MAPK7 MAPK8 MAPK8IP1 MAPKAP1 MARK1 MARK2 MARK3 MARK4 MELK MERTK MFN1 MFN2 MINK1 MITF MLST8 MTM1 MTMR1 MTMR14 MTMR2 MTMR4 MTMR6 MTMR7 MTMR8 MTMR9 MTOR MTRF1L MX1 MX2 MYD88 MYLK MYLK3 MYO3A NAPSA NBEA NBR1 NCOA4 NFE2L1 NFE2L2 NFE2L3 NFKB1 NFKB2 NFKBIA NFKBIB NFKBID NFKBIE NFKBIZ NLRC3 NLRC5 NLRP1 NLRP12 NLRP13 NLRP14 NLRP3 NLRP4 NLRP5 NLRP7 NLRP8 NLRP9 NOD1 NOD2 NPAS2 NPAS3 NRAS NRBF2 NTRK2 NUAK1 NUAK2 NVL OPA1 OPHN1 PA2G4 PAK1 PAK2 PAK3 PAK4 PAK5 PAK6 PDK1 PDPK1 PEX1 PEX5 PEX5L PGA3 PGA4 PGA5 PGAM5 PI4KB PIK3C2A PIK3C2B PIK3C3 PIK3CA PIK3CB PIK3CD PIK3CG PIK3R4 PINK1 PIP4K2A PIP5K1A PIP5K1B PIP5K1C PKN1 PKN2 PKN3 PLCB4 PLCD1 PLCG1 PLCH1 PLCH2 PLD1 PLD2 PNCK POC1A POC1B PPP1CA PPP1CC PPP2CA PPP2CB PPP2R1A PPP2R1B PPP2R2A PPP2R2B PPP2R2C PPP2R2D PPP2R3A PPP2R3B PPP2R3C PPP2R5A PPP2R5B PPP2R5C PPP2R5D PPP2R5E PPP4C PPP6C PREX1 PREX2 PRKAA1 PRKAA2 PRKAB1 PRKAB2 PRKACA PRKACB PRKCA PRKCB PRKCD PRKCE PRKCG PRKCH PRKCI PRKCQ PRKCZ PRKDC PRKN PRMT1 PRMT3 PRMT8 PRR5 PRR5L PTEN PTPA RAB10 RAB12 RAB1A RAB1B RAB33B RAB5A RAB5B RAB5C RAB7A RAB8A RAB9A RABGEF1 RAF1 RALA RALB RALGAPA1 RALGAPA2 RB1CC1 RCAN1 REL RELA RELB RET RGL1 RGS19 RHEB RICTOR RIPK1 RIPK4 RPS6KA1 RPS6KA3 RPS6KA4 RPS6KA6 RPS6KB1 RPS6KB2 RPTOR RRAGA RRAGB RRAGC RRAGD RUBCN RUBCNL RUNX1 RUNX3 RYR1 RYR2 SAR1A SAR1B SBF2 SCOC SEC16A SEC16B SEC23A SEC23B SEC24B SEC24C SEC24D SESN1 SESN2 SESN3 SGK2 SH3GL1 SH3GL2 SH3GL3 SH3GLB1 SH3GLB2 SHC1 SHC2 SHC3 SHC4 SIDT1 SIDT2 SIK1 SIK2 SIK3 SIM2 SIN3A SIN3B SIPA1L3 SIRT1 SLC1A1 SLC1A2 SLC1A4 SLC1A5 SLC1A6 SLC1A7 SLC36A1 SLC36A4 SLC3A1 SLC3A2 SLC7A10 SLC7A11 SLC7A5 SLC7A6 SLC7A7 SLC7A8 SLC7A9 SMPD1 SMPDL3B SNAP29 SNRK SNRNP40 SNX1 SNX30 SNX4 SOD1 SOD2 SOS1 SOS2 SPATA13 SPG7 SQSTM1 SRC STING1 STK11 STK24 STK25 STK26 STK36 STK38L STK4 STX17 STX7 STX8 STXBP1 STXBP2 STXBP3 SUPT20H TBC1D12 TBC1D14 TBC1D25 TBC1D4 TBC1D5 TBC1D7 TBK1 TECPR1 TELO2 TEP1 TFE3 TFEB TGFBRAP1 TIGAR TLE5 TM9SF1 TM9SF2 TM9SF3 TM9SF4 TMEM74 TNFAIP2 TNIK TNS1 TNS2 TNS3 TOMM7 TOR1B TP53INP2 TPR TPTE2 TRADD TRAF1 TRAF2 TRAF3 TRAF4 TRAF5 TRAF6 TRAPPC1 TRAPPC10 TRAPPC2 TRAPPC3 TRAPPC4 TRAPPC5 TRAPPC6A TRAPPC6B TRAPPC8 TRAPPC9 TRRAP TSC1 TSC2 UBB UBC UBE2A UBE2D2 UBE2D3 UBE2H UBE2J2 UBE2L3 UBE2N UGT1A1 UGT1A10 UGT1A6 UGT1A9 UGT2A1 UGT2A3 UGT2B10 UGT2B15 UGT2B17 UGT2B28 UGT2B4 UGT2B7 ULK1 ULK2 ULK3 UVRAG VAMP3 VAMP7 VAMP8 VCP VDAC1 VDAC2 VDAC3 VIM VMP1 VPS13A VPS13C VPS16 VPS18 VPS33A VPS33B VPS39 VPS41 VPS45 VTI1B WAC WDFY3 WDFY4 WDR3 WDR45 WDR45B WDR5 WDR5B WIPI1 WIPI2 YES1 YME1L1 ZFYVE1
Column: peerj-13-20143-s003.xlsx-AUTOPHAGY_DATABASE-id

Paper: PMC12510248 (part 1 of 2)
